Paper: PMC10683086
Source: Rummagene, which extracts columns of genes from supplementary tables. Genes are given as human symbols even where the study used another organism, and not in the table's order.

Column: 13287_2023_3575_MOESM12_ESM.xlsx-Sheet1-Gene_Symbol
Caption: Our previous study identified **12**  Additional file 12: Data S11. Overlapped eccDNAs
Genes (56): SYT7, NRG1, GFRA2, TREM1, ROR2, KIF26B, SORCS2, TENM4, KIF21B, CSGALNACT1, EPHB1, PREX1, VSTM2L, CNTN4, CHST15, DYSF, GALNT9, LGMN, CATSPER1, ADTRP, LAPTM5, GPRC5C, MMP9, ANO1, PLXNA2, PTPRN2, PTPRN, DLL4, FAIM2, NCKAP1L, ZNF536, SYNPO, LDLRAD4, HOPX, PLEKHA2, IQGAP2, PRSS23, POU2F2, RYR1, MCAM, LRP1B, PLCG2, ADCY5, SHOX, PID1, CDH5, CD4, EFHD1, ERG, CDH4, M1AP, EYS, COL4A1, SLC1A4, DENND2A, ABTB3

Column: 13287_2023_3575_MOESM8_ESM.xlsx-Sheet1-Annotation; 13287_2023_3575_MOESM9_ESM.xlsx-Sheet1-Annotation
Caption: in ASCs from young donors compared with old donors (Fig. 4A and Additional file **8**)  Additional file 8: Data S7. Differentially expressed eccDNAs
Genes (1159): PRDM16, FBP1, OGFR, NANOS3, SRGAP2, CDC37, SLC38A10, GRN, TNNI1, H2BC15, UPK3A, RSU1, COL22A1, ARHGDIA, PPFIBP2, M1AP, EPB41L1, PSMB4, WDR27, SPOCD1, SEZ6L2, GPI, SOX13, FGFR2, APOE, KSR1, SHISAL1, JAK1, VAC14, CACNA2D2, SLC34A2, NOS1, GABRQ, MYH9, PTGDS, BMP1, CASQ1, RASGRF1, TGFBR2, ELP2, OGDHL, RAP1GAP, RBFOX3, SLC26A5, STEAP3, FAM78B, RNH1, RAB11FIP4, ENO1, GANAB, CTSF, PRELID3A, RASSF2, SLC1A6, SFXN5, QSOX2, OCA2, SAR1A, CYTH3, LRP1B, ELN, DOCK9, FAM163A, RBPMS2, STAT5B, PAQR5, RSPH9, GOLGA6L2, SLCO4A1, TUFM, CCNJL, DLGAP2, MDM4, KCTD13, CAPRIN1, ADPRHL1, KCTD17, SLC25A11, FER1L5, NKX2-3, CNTN4, OBSCN, NSMCE1, PCBP3, CDH23, ABL1, TMEM132D, CCDC33, RAD52, POR, TTLL11, MAD2L1BP, SLC1A4, CAPN8, POU2F2, ZFAND3, LDLRAD4, TSHZ1, EDAR, MBNL2, TMC8, NUPR2, NEDD4L, IGFBP7, LOXHD1, RHOA, CTNND1, RAB37, CELF4, EPB41, PRKAR1B, LAMA5, SEC23A, DIP2C, DENND3, PYCR1, KRT19, VPS28, ACADVL, CC2D1A, CUBN, PLXNA2, PDE4A, NKG7, KCTD7, EWSR1, ZNF717, RARRES2, NDRG3, FCRL6, VSTM2L, LMNA, DLL4, CHD5, LSM4, ZC3H7B, ARHGAP26, GCN1, TMEM134, STAT6, TNS1, CASZ1, PTK7, TPR, TMCC2, COL9A3, DSCAM, GNS, RAD51, SERTAD3, CYB5R3, USP24, LRRC4B, CDH4, CLPB, IKZF1, ZNF710, SRPRA, PRIMA1, MED12, ARHGEF2, PHKG2, SLC6A12, LSP1, ANO2, ANAPC11, ITGB2, SPEN, ZYX, KCNAB2, ADGRA2, FAIM2, DHRSX, YWHAG, GGH, BPIFB4, MYT1L, PRMT2IP, CHMP4B, PEX10, ADAMTS6, AHCYL1, GPRC5C, POLR2G, SYCE3, TRIM28, NDUFB10, SETD1B, YWHAE, ARPC5L, DNTTIP1, CLIC1, NPC2, CUL3, UBE2C, MOV10L1, PBRM1, SMYD5, MCF2L, SLCO3A1, CDC27, LYSMD4, AP1B1, COL6A3, HDAC3, NRG1, CCDC27, SPOCK2, DKK2, RASSF5, CCL17, PCDH17, MIDEAS, CACNG4, TGFB2, HNRNPUL1, ZNF623, FUBP3, LMAN2, URB1, MYOF, SMTN, HLA-DRB1, ADAM15, MAGI1, DENND2A, TOP1, PPP2R2C, TSNARE1, GCC1, AGO2, RLIG1, CSMD3, POSTN, CHMP2A, HMGCR, LAMA3, CERS4, KSR2, NARS1, CALR, ATP5F1B, LHX2, SDC1, IFI27L2, TG, MLPH, KIF26A, GALNT9, ACTN1, NYAP2, CELF5, EAPP, VAX2, POLE, CYBA, ATP2B2, TACC1, GPT2, DIP2B, ARPC5, MTOR, PIK3C2B, VAMP8, TBX15, TTC21A, ZC3H18, PHF2, CHD6, DPAGT1, ADCY5, IFITM10, HRH1, HMGN3, CEP112, COPB2, RAPGEF1, SOS2, TBC1D8, YIPF4, KAZALD1, CMIP, AHCYL2, CACNA1G, SLC35B1, BRCA1, RBFOX1, GPNMB, GRK5, COL4A2, NT5M, SYNJ2, NSUN6, LAMA4, KLHL18, EVI5L, UQCRC1, PSMA7, COL4A1, INMT, WDR49, CDCA5, EIF5B, HDAC4, CSK, ARHGEF17, GLB1L, BANP, ZDHHC11, PARVB, RIMBP2, FSCN2, IDH3B, BNIP3, PHACTR1, IFT74, GMDS, CHPF2, LRP1, DDOST, NPLOC4, AGAP1, USP7, WNT3A, PRSS23, GFAP, SUCLG1, MTA1, RRBP1, SDK1, KAZN, RAMP1, TOX2, COLQ, CIZ1, CTSA, LETMD1, PRG4, MYCL, RECQL, IL31RA, CERS2, CD22, IGF2R, DLEC1, RUNX1, KIF5C, TRANK1, STX4, HIPK2, DOCK2, CIMAP1B, CLPTM1, FREM1, AMOTL2, ZNF250, DNAJA3, ROBO1, VPS9D1, VWCE, FAM53A, CAPG, XXYLT1, PFN1, RPA1, FBXO33, LRRFIP1, DNAH2, SLC12A4, KCP, CDH5, RASIP1, PTPRS, FYN, LRRC55, DZANK1, RYR1, CLIP2, COQ8B, XYLT1, RASGEF1C, EYA2, TRIO, FBLN2, DAP, EFCAB12, CALML5, WDFY4, STKLD1, TENM4, SMG6, NRP1, FSTL1, ARHGAP27, NDUFA12, ABHD12, IRAK1, PTPRT, ITGB1, LTBP2, SLC45A1, PSAP, DIDO1, EFEMP1, SYT2, TLE1, DAGLA, LSM7, MTLN, EIF3A, PARVG, KIRREL1, TRABD2A, JARID2, B4GALT5, NCKIPSD, CLTCL1, NSD1, SCAMP4, CHCHD3, NID2, IFT46, SLC45A2, DLG1, NTM, DLK2, SLC2A9, AKR1A1, CAMTA1, FANCE, TMED9, ABTB2, CDYL2, IL6R, HOPX, ZFAND2B, DYSF, CFAP74, SPTBN2, SPTB, DOT1L, GRAP2, CASK, CD4, ARHGAP24, EPAS1, HIVEP3, SULT2A1, KIFC3, PDCD11, TFDP1, SZT2, JUND, PREX1, MRPS5, SORBS1, GNAI2, MUC4, ZAN, NUCLEOLIN, MATN2, AGRN, STK25, MUC16, ZMIZ1, SCNN1A, NDUFAB1, ACLY, TPT1, TRPM2, DHCR24, RFX8, CSF1, HMGB2, SDR42E2, SND1, PLA2G5, HDGFL2, TAFA5, GSTP1, ALK, ERP29, PAPSS1, LINGO1, IMPDH2, FASN, WDR1, PITX1, PYGB, BCL2L2-PABPN1, MTREX, RRAS, PACS1, FKBP8, BRAF, XPC, CMTM5, RNF4, CCDC124, SFTPB, CHRND, PRKAG2, NCKAP1L, PKN1, CLYBL, BAX, LRRC56, RUFY4, CHAF1A, ATM, DDRGK1, CD8B, DHX30, ALDH3B2, DLGAP4, MGAT5B, IGFBP5, PDIA5, EPHB1, WNT3, SLC2A1, TLE5, TRAPPC12, CCDC9B, ZNF511, OTOG, PSME1, MYO19, YIF1A, ROR2, SLC25A39, LIPA, DYNC1H1, BSND, MTHFR, STRA6, AUP1, SYK, ACTB, ANXA4, KLF13, FXR2, ICA1L, DPP6, MYH14, DRAP1, NDUFS8, VASP, PRKCG, CFAP107, CLEC20A, DSCAML1, HYOU1, TREM1, PFKP, SYT7, TUBGCP2, HEG1, NRP2, TCERG1L, KIF21B, SEC16A, DNAH17, TRAPPC9, SRRM4, ETV5, MYO7A, SF3B1, ABLIM2, QRICH1, EYS, PRPSAP1, KIRREL3, ID1, CSMD1, P4HB, ABR, KCNIP1, YJU2, PXDN, ZBTB16, IGSF11, TNS3, NELFA, DGAT1, HNF4A, NT5E, ANKRD30BL, SERPINE2, WDR25, FKBP6, BPIFB6, NUCKS1, ACBD6, DOCK10, KCNJ15, IQGAP1, UCN3, PTPRN, C1orf35, DHX58, GRIN2A, VPS25, RPN1, TGFBRAP1, AIF1, ERG, CTTN, UBE2J2, ERBB2, FLT4, CACNA2D4, PITPNC1, TPM4, MAPKAPK5, MUC5AC, TNR, EPHA8, PTPN1, PTCH1, MTUS2, ADSL, TJP3, ANXA1, COL23A1, MRPL27, CACNA1B, GHRH, MYO10, MLF2, SNRPD2, MYL3, SQSTM1, INTS1, FNBP4, TXN, OTULINL, RGS9, PPP6R2, GSG1L, KCNK5, GFRA2, AP3D1, SYNGR1, HSD17B14, DCN, ZBTB45, SYNE1, HUNK, AP2A1, CACNG2, UROC1, CHRNB1, PLEKHA2, PRDX5, P2RY8, LAPTM5, SNX8, HLA-E, CCNI, HPCAL1, S1PR4, SMAD6, NSFL1C, CRABP2, HLTF, PLEKHG6, COL1A1, ELMO1, CFL2, FLNB, TMCC1, MAG, STAB1, SNX29, RUFY1, MB, EP400, PLAT, GNG7, ASTN2, CCDC34, PPARGC1B, NMNAT3, KRT20, ARK2C, KDM4B, SFTPC, TRABD2B, SLC1A7, SUN2, KCNN2, SERINC3, DYNC2I2, GABRG3, MTSS1, TNFRSF10D, NR1H2, FBXW9, ANKRD1, B4GALT1, CELA1, RET, KIF22, CROCC, APP, PAF1, HM13, RPL18, WTIP, GATA2, CLTC, BTBD9, ARL3, DPP7, B3GNT3, MAN2B1, FBN1, SDC4, VSTM2B, PREB, ZNF267, HK2, MSI2, SNRPB, BMP7, CD5, TMEM94, ZNF423, EXOC4, CEP164, STK32B, KRT14, SLC22A12, SIK1, FAM219B, LDAF1, GET3, GALNT16, SLC13A4, ELMO2, ENG, SSBP3, NCOR2, SHMT1, ADARB2, RPGRIP1, SLC45A4, IL19, CSPG4, ARFGAP3, LMTK3, SUV39H1, CINP, CLU, FRY, TTC34, EIF3G, LLGL2, ARID1A, RAD51B, LCORL, CHST15, HLA-DMB, CARD11, CCDC117, CST3, WDR91, MET, CTSZ, COL21A1, RUVBL1, GAS6, NIBAN1, LGALS3BP, EIF3D, FCRL2, PLXNA4, TRPV4, HNF1B, PLOD1, ST6GAL1, ITPKB, HSPG2, ALDH1A1, KMT2A, VWC2, TACC2, SHOX, STX10, SLC20A2, VWF, PTPN23, MAML1, BGN, PEPD, BNIP2, BAALC, CAMK2G, TGFBR3, PDE9A, SERINC1, SORCS2, KIF1A, ASIC2, MASP2, BIK, CCM2, SLC9A3, ZNF600, MYL2, GALNT8, ZNF536, MGAT4B, COL27A1, ZNF7, FN1, MEGF11, ABTB3, TFCP2L1, GTF2IRD1, PCP4, NOTCH2, FOXO3, SPNS3, CIROZ, BSG, ILF2, COL6A2, SYNPO, PLEKHA6, CLIC3, FBLN5, MTCH1, MTMR4, MMRN1, KISS1, RCC2, AXL, H2AC6, IGDCC4, CLMN, ANO1, PARD3, CD9, VDR, ASGR1, SREBF2, CPVL, KCNN1, TGM2, NEB, SVOP, DPF2, XCR1, LARGE1, BLOC1S2, STAT1, EPS15L1, MRFAP1, CTSB, HIP1, GLIS1, FECH, TBCB, AARS1, LIG1, ANKH, NRXN2, FRMD4A, SMAD7, PALB2, KCNK18, COL8A1, COL6A1, DCDC2C, NSD2, TNRC18, SERPINE1, RNF213, MCAM, JMJD6, KATNIP, ADAM9, JAKMIP1, FLNA, PKM, POLR1F, PGBD5, CYP4F2, ACSF3, RIPOR1, TSC1, DOCK6, SMOC2, MAP4K1, CACNA1I, DAB1, BRD9, NECAP2, LGMN, PTPRN2, COL5A1, C22orf23, ZG16B, GPX4, ANXA11, PRKCQ, PWWP2B, CATSPER1, ILF3, ST7, CACNA1A, ETV6, SLPI, STK32C, FARP1, HDAC2, ITPR3, SCN4A, MTG2, ADTRP, CMTM4, INPP4A, MSH3, CAPZB, PROSER2, TBC1D22A, EZR, SFTPA2, ASMTL, FBLN1, GAK, KCNC1, CUX2, PROSER3, RAPGEF4, CXorf38, CDC45, COL3A1, SPATC1L, SSNA1, TMEM138, SLC16A1, KRT4, FCER2, HNRNPL, KLHL29, FSHR, PTEN, CAPN2, H6PD, MMP9, MAP1B, TPM2, KCNQ1, NOSIP, RTN4R, A2M, ITGB5, UMODL1, RREB1, RASA3, MCM5, JUP, PIK3CA, TLN1, G3BP2, WIZ, CD59, NTRK2, CAD, PNPLA1, MOB2, CCDC88C, ZNF618, CDV3, ARPC1B, MPRIP, VCP, KRT5, CYFIP1, KDM5B, USF2, KCNG2, APOC1, ZFAND1, MAPKAPK2, CNNM4, ABCC1, ADD2, CD63, TMEM169, PLCG2, SLC41A3, EVL, RPAP1, GNB1, KALRN, SLC22A2, CD81, PRKDC, MAD1L1, ABHD2, FBL, KEL, EGFR, RPS16, TET2, SLBP, LGI2, ANPEP, ZIC4, ABCG8, STIM1, TNNT2, SEMA3C, JAKMIP3, SIL1, CACNA1S, GRM4, DAAM2, KCNK9, GPR173, CXXC5, JTB, FAM167A, POLDIP3, RELA, CELSR1, DAB2IP, PTPRJ, PSMA5, SRBD1, LAMC3, SORL1, KIAA1671, NTRK3, CCT3, ST18, GALNT12, VWA2, ACOT11, NTN1, ERCC1, ZNF627, EEF2, TMEM132E, FGG, ZNF107, CADPS, ENAH, STYX, NLRP5, GRPEL1, KCNMA1, MRPS18A, USB1, AVL9, DNAJC15, AGPAT3, PID1, GCNT2, ADA, DBH, SULF2, NCAPD2, EFHD1, MDH2, TGFBI, AAAS, TTN, SBF1, ZYG11B, CACNA1E, KDM3B, SPI1, CTNNB1, BRD8, AMPD3, CARS1, ARL1, XKR6, CABIN1, CIB1, ABCC6, PPDPF, HNRNPH1, FCGRT, STK35, HSF1, AQP7, CHIT1, PABPC4, TP53BP1, KNSTRN, GBF1, LNPK, IQGAP2, AGBL1, TNIP1, SDCBP2, COL26A1, PDRG1, C3, CSGALNACT1, TAB1, RPS27L, MGMT, GSK3B, UNC119B, SMAD3, H2BC17, OSBPL10, RNF220, COL1A2, KIF20A, ATP5MC2, BRPF3, TCEA3, TOGARAM2, H2AC4, EIF3B, EIF2AK1, IL11RA, CPNE1, THSD1, COG7, ADCY7, WRAP53, CARM1, NXN, GRIK4, IQCB1, CCDC200, CFAP61, PSMB3, SULT4A1, IGFBP4, TMEM132C, PLAC9, GPR55, WDFY3, SRGN, HDLBP, PPP1R16B, PLEKHH1, OSM, MINPP1, MMP14, ADCYAP1R1, DOK7, CRP, CYB5D2, NAP1L4, RAB11FIP1, BBC3, GSTA5, KIF26B
